Paper: PMC9226039
Gene lists read by software from the paper's tables and supplementary files (Rummagene). Names were converted to human gene symbols, whatever the organism studied; row order is not kept.

Column: 41598_2022_14964_MOESM2_ESM.xls-ferroptosis_geneInfo-gene
Caption: A total of 176 ferroptosis-related genes (Table **2**)  Supplementary Information 2
Genes (175): GABARAPL2, ACACA, LPIN1, NFS1, NOX3, SLC11A2, GABARAPL1, PEBP1, DPP4, NFE2L2, CHAC1, VDAC2, BECN1, BRD4, CD44, IDH1, FTL, LAMP2, SLC38A1, TP53, TFR2, ACO1, PML, ATG3, NRAS, CAV1, RPL8, ALOX5, ALOX15B, ATG16L1, STAT3, MTOR, ISCU, CRYAB, SP1, EGFR, NCOA4, ACSL4, CDKN1A, EPAS1, SLC3A2, FH, WWTR1, MAPK3, IREB2, NEDD4, PHKG2, YAP1, TFAP2C, AKR1C2, BID, POR, FTH1, HMGB1, KEAP1, STEAP3, SNX4, RB1, CISD1, ZEB1, PTGS2, HSPA5, CHMP6, PROM2, NQO1, ALOXE3, CA9, MIOX, SRC, TLR4, WIPI1, GCLM, ACSF2, GOT1, HSPB1, GLS2, ACVR1B, MAPK14, PGD, DNAJB6, FANCD2, SIRT1, MAPK8, TGFBR1, CP, MAPK9, HELLS, AKR1C3, SLC7A11, HIF1A, TF, PIK3CA, SQSTM1, BMAL1, MT1G, ATG4D, VDAC1, HMOX1, GSS, ALOX12, HSBP1, CDO1, LPCAT3, CDKN2A, SQLE, FLT3, CHMP5, TFRC, MAPK1, NOX1, ATF4, ZFP36, SOCS1, GCH1, YY1AP1, FDFT1, NF2, SLC40A1, DUOX2, PRDX6, CS, TNFAIP3, GPX4, BACH1, ULK1, SCD, NOX5, ABCC1, MUC1, KRAS, ATM, ALOX15, MAP1LC3B, NOX4, SCP2, LONP1, TP63, ENPP2, FBXW7, ATG7, VDAC3, G6PD, SLC1A5, ELAVL1, PLIN2, MYB, MTDH, FADS2, ACSL3, ALOX12B, ULK2, CISD2, PANX1, SESN2, ATF3, GCLC, IFNG, WIPI2, HSF1, PRKAA2, DUOX1, BAP1, JUN, HRAS, SAT1, ANO6, ATG5, MAP1LC3A, HMGCR, CYBB, PRKAA1, TMBIM4, AKR1C1, CBS, AIFM2

Column: 41598_2022_14964_MOESM4_ESM.xls-Sheet1-gene
Caption: the expression profiles of the remaining 9 ferroptosis phenotype–related genes (BCL2, SUSD3, SERPINA3, AGBL2, SEC1**4**)  Supplementary Information 4
Genes (9): BCL2, DNAI7, SERPINA3, SEC14L2, TPRG1, ELOVL2, FGD3, SUSD3, AGBL2

Column: 41598_2022_14964_MOESM3_ESM.xls-Sheet1-gene
Caption: threshold of p < 0.01, and 22 genes were obtained for subsequent analysis (Table **3**)  Supplementary Information 3
Genes (511): PTCHD1, KMO, DEPDC1, PHGDH, TBC1D9, EVL, SUSD3, CAPN13, TMEM132C, RSPH1, UGT2B15, ARHGAP36, VGLL1, AKR1B10, ANXA9, MSLN, ZBED2, MAPT, SOX11, CIDEA, IDO1, LRG1, AFF3, CYP4X1, ORM1, CDC20, ABTB2, RASGRF1, LRRC56, MUC15, DLGAP5, FOXC1, ZBTB16, RERG, BUB1, FBN3, CACNA1F, PPM1J, SERPINA6, CAMK2B, ANKRD24, CIDEC, MMP7, GPD1, NR2E3, TMPRSS6, E2F8, CDCA8, HAPLN3, ST8SIA1, DRC12, CYP4F22, PSAT1, SLC7A2, DEGS2, CHODL, CRISP3, ASTN2, KRT4, NPY1R, PKP1, GRIA1, PI3, AIM2, PNPLA7, GABRP, RBM24, CCNE2, LONRF2, CITED1, LRP8, NKAIN1, PREX1, IL20, TMEM145, SLC6A14, AGTR1, OPRK1, PEBP4, MAG, SHCBP1, CYP27C1, SCEL, TIMP4, PRSS33, GJB3, AGBL2, MCM10, RDH10, F7, RLN2, EFCAB6, GREB1, CCL8, FZD9, NOSTRIN, SYBU, B3GNT5, IVL, DEFB132, ZG16B, LRP2, SLC34A2, HPDL, HORMAD1, S100A8, DNAI7, ELAPOR1, ANKRD30A, CCDC158, ROBO2, RAI2, ABCC8, DYNLRB2, TCN1, RTN4RL1, DCDC2, BMAL2, KIF4A, S100A9, HPN, ESR1, ATP1A4, NPNT, BCL2, LRRC46, ANKRD30B, CENPI, CXCL11, ELF5, GSDMC, NPAS1, MND1, GAMT, MAGEA4, XIRP1, CLGN, COL4A6, PLAAT5, LCT, HMGCS2, MUC16, GBP5, AR, GBP1, KCNJ3, PCSK6, IGSF1, MLPH, C19orf33, CALML5, CACNA1D, ART3, PADI2, CRIP1, CYP4B1, CDCA2, SERPINA5, LAD1, KCNK15, CYP2A7, LCN2, CCL20, FGD3, PDZK1, SLC9A2, STK32B, CD38, KCNC2, FABP4, KCNK5, CENPA, PROM1, GP2, SLC39A6, IL2RA, TFF3, NMU, EGFR, FOXM1, HJURP, GRIA2, TMC4, MYO18B, CPB1, SLURP1, ACTL8, CKAP2L, MYBL2, MAP7D2, SLPI, CCDC40, TMEM158, ERBB4, FGF10, WFDC2, KIF20A, C7, PPP1R14C, KIF2C, UBXN10, CYP4Z1, GLS2, SPATA4, BMPR1B, CASP14, PLIN1, TFF1, FBP1, INA, CHRNA5, PLAT, TRIM29, PLCH1, FSIP1, CHI3L1, TPSG1, PCP2, DUSP9, MYRIP, CYP4F8, FADS2, SYT1, IL22RA2, SPEF1, MMP1, ABAT, BCAM, IGDCC3, CHAD, CHRD, CDC25A, ASS1, TRIP13, SLC27A2, SHC2, KRT81, RGS22, NXNL2, VIPR2, EGFL6, TNNT1, LYPD6, GLYATL2, NOS1AP, KCNG1, AQP9, CDHR3, ADAMTS15, NCAPG, SEC14L2, SLC30A8, SCGB1D2, ME1, TMEM26, PPP1R3C, CPLX1, IGF1R, CFD, PKIB, ADH1B, C5orf46, LAMP3, GABBR2, SYNPO2L, MAOA, LYPD6B, KCNK1, HEPACAM2, HOXB13, CCL18, SERPINA3, AZGP1, PLAAT1, S100A7A, INPP5J, SACK1D, SYT9, FAM81B, SEMA3B, IGFALS, CXCL9, KCNJ11, LY6D, REEP6, PRR11, ULBP3, MMP12, SCNN1D, SLC44A4, IGF2BP3, NXPH3, RGS11, TRH, CCL13, CRABP1, CST5, CCDC24, SLC12A1, MYT1, TIGIT, TNIP3, FANK1, CA9, PGLYRP2, KYNU, SLITRK6, CDH3, SLC7A5, SEZ6L, C1orf226, RHBDL1, BCL2A1, GSTM3, PHYHD1, ZIC1, PLA2G7, DNAH5, DNAJC12, GAL, AURKA, ATP6V1C2, SLC15A1, GIPR, A2ML1, DHRS2, MARCO, ATP1A2, KCND3, FMO5, DKK1, BCAS1, PCP4L1, PHF21B, PLIN4, ONECUT2, EXO1, ABCC11, RRM2, ELOVL2, MYO15B, CHRM1, ABLIM3, KRT6B, CXCL17, B3GNT3, KCNE4, IL12RB2, C9orf152, TMEM232, GATA3, ACMSD, CCNA2, CDC45, SEPTIN3, ULBP2, GGH, MELK, LEMD1, NME5, CCNE1, L1CAM, SCUBE2, CLIC6, EEF1A2, PHGR1, TTK, FOXA1, PRRT2, CEP55, RARRES1, TDO2, SMC1B, UBE2C, RGL3, ZMYND10, WT1, PRAME, STC2, DOC2A, CACNA2D2, KIF1A, PTPRT, RASAL1, SLC16A10, CBX2, ATP6V0A4, CXCL1, SACK1A, SLC7A4, AGR2, SORCS1, TMEM40, PGR, NLRP5, CLSTN2, GJB6, CHST8, LBP, ANLN, WDR93, S100A2, CP, SLC7A8, ACADSB, CENPW, DNALI1, GZMB, BIRC5, CA12, BBOX1, KLHDC7A, SBSN, TTC36, GREB1L, REEP1, GFRA1, MGAM, TAT, CAPN8, SPTBN4, CXCL10, PVALB, CD24, ZNF385B, AURKB, SLC6A11, RHCG, NAT1, NOVA1, GRIK3, NEK10, FABP7, SLC26A9, PPP4R4, KLHDC9, MYB, SLC26A3, KIF12, EPYC, CPA4, DNAH11, EN1, ARSG, SPDEF, KIF14, CST9, CASQ1, KDM4B, PAX7, SLC16A6, THSD4, HSD17B2, FGFBP1, NDC80, PCSK4, DACH1, TRPV6, SCGB3A1, SPMIP5, BEX1, BCL11A, KRT75, ADAMDEC1, PSCA, FUT3, PRR15, TSPAN1, TPRG1, WNK4, NCAPH, FERMT1, ADIPOQ, ACE2, AZU1, TPX2, ADCY1, UGT8, PIERCE1, AGR3, CDCA7, CXCL13, CYP4F11, ZNF214, GPIHBP1, KCNH1, ULBP1, PIP, BAIAP3, ATP13A5, SPAG17, PLIN5, CXCL14, PLK1, DOK7, KLHDC7B, KLK6, BNIPL, SYTL5, CCL7, IGF2BP2, SPAG6, ICOS, ASPM, DLX2, CCR8, HPX, DNAH7, DSC2, SCGB2A2, RIMS4

Column: 41598_2022_Article_14964.nxml--Ferroptosis-related_genes
Caption: to prognosis for subsequent analysis (p < 0.01), ultimately obtaining 22 ferroptosis genes (Table **3**)  Results of ferroptosis gene Cox regression analysisPANX1MTDHFLT3IFNGCISD1G6PDATG5MYBCA9SQLEPHKG2ACSF2ALOX15TP63LAMP2CSALOX5HIF1AVDAC1MAP1LC3ATGFBR1ALOX15B
Genes (8): AKR1C2, AKR1C3, CRYAB, ALOX15, ALOX12, ACSL4, AKR1C1, ALOX5

Column: 41598_2022_Article_14964.nxml--Ferroptosis_gene
Genes (22): IFNG, PANX1, FLT3, SQLE, LAMP2, TGFBR1, ATG5, ALOX5, PHKG2, MYB, CISD1, MAP1LC3A, CA9, ACSF2, TP63, G6PD, VDAC1, ALOX15, HIF1A, ALOX15B, MTDH, CS
